Paper: PMC12030290
Source: Rummagene, which extracts columns of genes from supplementary tables. Genes are given as human symbols even where the study used another organism, and not in the table's order.

Column: pharmaceuticals-18-00514.nxml-Table_1-Gene_Name
Genes (5): NFKB1, ABCB1, ALOX5, CASP9, BCL2
